Paper: PMC5357816
Source: Rummagene, which extracts columns of genes from supplementary tables. Genes are given as human symbols even where the study used another organism, and not in the table's order.

Column: 13229_2017_Article_124.nxml--CHD8
Caption: In addition to DLX6-AS**1**  Top 15 DEGs in CHD8+/− vs idiopathic ASD cerebral organoidsDLX6-AS1ARMCX1DLX1FZD8CPNE6PAX6SLC1A3EOMESMPPED1COL25A1SCGNSTK17BLIX1BCL11BSHISA2
Genes (14): PAX6, EOMES, ARMCX1, SCGN, FZD8, SHISA2, LIX1, BCL11B, SLC1A3, STK17B, CPNE6, COL25A1, DLX1, MPPED1
